Paper: PMC3342232
Source: Rummagene, which extracts columns of genes from supplementary tables. Genes are given as human symbols even where the study used another organism, and not in the table's order.

Column: 1471-2105-13-52.nxml--S
Caption: For question (2), we computed a pair-wise co-appearance score (T**1**)  The direction of covariates effect in RIM_minP (Table 1A) and RIM_BIC (Table 1B) models for 9 MDD related genes selected from the literatureVGFSSTCNPNPYTAC1MBPMOBPRGS4HTR2A
Genes (9): MBP, NPY, MOBP, VGF, HTR2A, TAC1, RGS4, SST, CNP
